Paper: PMC11382470
Source: Rummagene, which extracts columns of genes from supplementary tables. Genes are given as human symbols even where the study used another organism, and not in the table's order.

Column: 12864_2024_10772_MOESM2_ESM.xlsx-Table_S5-Unnamed_5
Genes (497): FARS2, BEST4, BIRC6, LIN28B, TM9SF3, CDX2, TOB2, ZBTB7C, HOXA2, CEP131, TEX11, DHH, BSCL2, TMEM270, NUB1, MTUS1, CDS1, SHBG, NUDT8, DRC11, TGFB3, BBS9, NSD3, SLC16A11, ATP2B2, CD177, PCDH7, CLEC12B, DTWD1, FGF7, PRELID1, JAZF1, GPR82, TM9SF2, PLCE1, TAF3, NPFFR1, EML5, PCED1B, LRRK2, RORA, RTL9, TNFSF15, HOXA3, ADRB3, FAM227B, OMG, BMPR1B, ITPR2, MEA1, PCBD2, PDE3B, MCC, TCERG1, ADAM10, LRRC49, RGS3, INTS5, TNRC6B, IFT122, CEP19, RPS8, TSPAN10, RAB8B, WDFY4, SEPTIN6, HOXA9, FSTL5, SLC7A2, RPL6, SESTD1, PLPP5, ASAP1, B3GNT6, TLL2, GTPBP3, NRK, CD68, MAP3K12, MYL3, GRK3, NFKB1, TACC2, MRPL57, KLHL1, PRPF40A, EIF4A1, SEC22A, SWAP70, PSMD9, AGBL1, EFNB3, ROR1, ASAP3, SLC26A4, SKA3, VPS50, HTR1A, MALRD1, GABBR2, BICDL2, URB1, GPHN, IGSF23, BIVM, HMCN2, CLDN6, SETD1B, PDE6A, TMEM210, SLC9A3, C7, AFG1L, NDE1, HOXA5, TCF12, RHOF, SORCS1, PDE3A, GCA, SLC6A11, AGBL4, ESR1, XRRA1, IL13RA2, TEX14, KCNH8, HCFC1R1, TXLNB, PIEZO2, TRA2A, CTNNA3, TNFSF12, EMP2, ZNF287, TP63, BAHCC1, ELOVL7, EXOC6B, RPH3A, MYO18A, IL1R2, MAP4K4, HACE1, RAB24, PLK3, KCNH7, DRC11L, SGSM3, DUS4L, HMGA2, HOXA13, ASS1, FOXN3, STON2, XPO7, STAR, ATP1B2, LPAR4, CATSPERH, DIO3, PRKG2, PDE6G, CCDC7, TAMALIN, POLE2, PDZD2, ABR, CSKMT, WRAP53, SLC41A2, ARHGAP9, ZMIZ1, ZNF827, OLA1, SYNJ1, PEX14, PLVAP, SOX15, MAGI2, ZDHHC20, JMJD1C, IL36R, ACVR1B, RPTN, RAD51B, TIGD4, PTPN5, TEX101, DCAF1, HOXC12, CHST7, TNFSF13, BCAS4, HOXA4, VASH2, ARHGEF38, STAC3, ZIC3, ASTN2, MRC1, KHDRBS2, GLI1, ABCA12, QTGAL, FAT4, FXR2, MICU1, DEUP1, ITK, BAG4, DDHD2, NRXN1, UBXN1, SORCS3, FGFR4, HNRNPUL2, TM7SF2, MPDU1, ARHGAP26, PDGFRL, STXBP5L, XPOT, DMD, PRSS48, ITIH2, CEMIP, ARHGAP22, LRP1, PPP4R1, ABCF2, PTGER4, VPS51, HSD17B3, SCHIP1, IL10, PEBP4, TEX29, CFAP161, MAP3K1, RADIL, NDUFV1, HDAC8, CASK, NPAS3, ACTG1, PDLIM4, TBK1, BCL2L15, SNCAIP, XXYLT1, TNFSF4, SLC16A8, GALNT10, EIF4EBP1, TMCC3, GOT1L1, EPHA10, ABLIM3, NUMB, SHCBP1, THOC6, SCRT1, TCEA3, FBXO33, PAX1, TWSG1, KCNAB2, ELF4, VWC2L, IMMP2L, LMTK1, KRT71, SGPP2, GFRA1, UNC13C, PLEKHB2, CCDC150, EXOC3, SOX8, TEPSIN, NXPH4, ARHGEF4, TMEM86A, KIF2C, SLC13A1, ASCC3, LBHD1, BCL2A1, UNC13B, NF1, PYGM, ADAR, TP53, ELAVL2, SLC37A3, ERGIC1, JDP2, MRTFA, IFT56, ARHGEF7, AP5Z1, KIT, RNF214, PIK3AP1, DYNC1I2, PTPN11, CARD6, ASH2L, PPIP5K2, TRIB2, MEIS1, GTF2A1, PALD1, TNS3, TPRKB, ITM2A, MYLK, HYCC1, PAPSS2, RUNX2, TARBP2, TAPT1, CSNK1A1, ARSB, FBXO11, UBA52, TTC8, DSG4, TNFRSF12A, NCKAP5, OXLD1, DSCAML1, ZFPL1, P2RY10, HOXC13, SLITRK1, CCSER1, ADAM2, CARD10, IL12RB1, PPP2R5D, DUSP1, FAIM2, CIC, DPP10, KRT5, IKZF2, VPS13B, TEF, FYB1, CSMD3, TRPC5, USP18, MYO15A, BCL6B, NLGN1, EIF2AK4, NPSR1, SH3GL2, EVI2A, TNFSF18, LONP2, RB1, PPIL6, PRKAA1, QTMAN, CDH11, HOXA10, PPP1R9A, ALMS1, ATG5, SLC26A2, ZC3H7B, ERBB4, SCAMP1, NUP43, DAB1, ZIC1, SAT2, NDUFS4, SLC8B1, EML6, KXD1, SLC16A13, EBF1, SPDL1, DEPDC1B, IL18R1, IGSF22, RNF224, ENAH, SGMS1, COPS9, ALG10, BMP4, INHBE, PRIMPOL, DCLK1, PAXBP1, INHBC, PIGX, LCA5, DLGAP2, GPR174, SHMT2, DKK1, CNOT6, LETM2, RD3, FBN2, SLC7A9, PREP, IGF2BP3, AHRR, RANBP17, USP38, ELP4, GSTA1, PHF21B, ZNF436, GPC5, LTF, MAPKAPK5, MXD3, MARF1, SLC7A3, BCAP29, NSD1, COMMD1, ATRX, CNTN5, PEPD, ANGPT1, DLG5, PDZRN4, EVI2B, SI, ASB10, R3HDM2, SLC30A7, RGS1, KIF9, CUX1, ATL3, ARFIP1, LRATD2, ZFAT, COXFA4L2, RNF43, CAPN5, BMP2, FMN1, HPD, WDR86, FGFR1, KIAA0319L, AMMECR1, STARD13, TUT7, TAMM41, GPD2, CDCA5, IDH1, SUPT3H, ERI3, GBX1, TAFA1, MBD2, NDUFAF2, EN1, SND1, KCND2, DOCK2, PIN4, SBF2, DOCK9, GABPB1, AIFM2, SLC34A3, MINAR1, PIP5K1B, ZIC4, BAZ2B, PLCB1, TTC33, SYT9, ZNF703, NAB1, HMG20A, HOXA11, NRXN2, TBX10, TGM3, RCN3, DCHS1, RASGEF1B

Column: 12864_2024_10772_MOESM2_ESM.xlsx-Table_S8-Unnamed_5
Genes (438): PAFAH1B3, HSPA4L, BABAM2, HTR1A, ZC3H7B, TMEM270, SLC30A1, TEX14, B3GNT6, NLGN1, LETM2, PIGX, SCFD1, RB1, OMG, XRRA1, ZBTB7C, MESD, TARS2, SCFD2, PLCB1, CARD10, MXD3, TEF, LONP2, BCL2L11, SAT2, PDE6A, SLITRK1, ADGRA2, PALD1, ZSWIM8, PEPD, TAF3, HOXC6, AFG1L, EMP2, TNFSF4, NSD3, HMG20A, STXBP6, CMYA5, MAP4K4, GRIK1, KIF2C, DHH, IL10, ABCA12, NDST2, SLC16A4, PRR19, DKK2, XPR1, PAPSS2, KIF16B, HMGA2, TBCA, SLC13A1, RANBP3L, GTF2A1, BIN1, ARHGEF4, ARHGAP9, ALG10, FOSL2, CNTN5, RD3, CELF2, HCFC1R1, CCSER1, ANGPT1, TMTC1, EBPL, TEPSIN, REPS1, BRF2, CLDN6, SLC38A9, KCNH7, GJC1, FARS2, CNFN, PRPF40A, INHBC, GPD2, EVI2B, DOCK3, HACE1, NEGR1, GRIA4, PAK2, LRRK2, RIDA, SASH1, ECM1, FBN2, NAA35, ITGA9, CIAO1, USP18, PATZ1, PCBD2, ITM2A, DPP10, PSMD9, CSNK2A2, MAGI2, CTNNA3, TMEFF1, CDS1, PVALB, JAK2, MCC, HECW1, LCA5, ZNF703, EXOC1, PHF11, GRK2, HSD3B1, PDE3B, MAP3K7, ERLIN2, EN1, CRADD, DPP6, EMX2, NPFFR1, RGS13, TXLNB, SI, PRKG1, CAVIN4, UNC13C, GIMAP2, KDM4C, ARHGAP15, DRC11, SORCS1, SGMS1, EYA1, ARHGAP12, XXYLT1, ARHGEF38, TAFA1, TRPC5, HNRNPUL2, PSMC3, ASAP3, FERMT2, SESTD1, ERG, DPY19L2, AFDN, RHOF, ACSL5, NUB1, LRCH1, HDAC9, SOX17, ADAM10, ATG14, DDHD2, HOXC12, JDP2, RPL39, CFAP52, ADRA1B, ZNF287, VPS37C, RFT1, P3H1, STAR, ZNF624, TMEM127, XYLT1, RPS8, DMD, ADGRL3, PCDH7, BMP4, PTPN4, SETD1B, PIK3AP1, STIM1, ESAM, SHBG, ADRB3, FCAMR, HIBADH, JAZF1, FOXN3, ALMS1, RTL5, PRKCH, CHCHD1, ATP2B2, ROR2, CTSH, PREP, FAM167A, FGFR4, NPSR1, KLHL1, MALRD1, LAMTOR5, PDZRN4, LRFN5, SYNJ1, FXR2, CSMD3, RRM1, SLC30A7, IKZF4, JMY, IQCJ, ARHGAP22, TMCO4, GIMAP1, DRC12, ERCC6L, SMYD1, PRSS48, ERBB4, RASGRF2, JMJD1C, TRIT1, GARRE1, IFT122, TTL, UPF3B, SCHIP1, TPRKB, IL12RB1, SLC30A9, DLG5, HOXC9, TOMM20, RPL6, DNER, AMMECR1, VASH2, MPDU1, KCNAB2, CASK, MAN1A1, PLPP5, PAK1, PTPN11, ARHGAP26, CSNK1A1, STARD7, RAPSN, SEPTIN6, PEX26, ABCF2, ADAM2, NDUFV1, PIP5K1B, GABPB1, HOXC5, TM9SF3, ZFAT, LMTK1, PEX7, NEIL2, WARS2, NF1, MAPKAPK5, LRATD2, TNS3, CEP131, SWAP70, CFAP161, SOX15, TM9SF2, BAHCC1, SDCCAG8, ZBTB34, CLEC12B, POU3F3, HOXC13, LRCH2, FMNL2, MMP7, ZNF436, HSCB, RAB9B, RAB24, LIN28B, IGF2BP3, CA10, CD226, FYB1, PIN4, NCKAP5, DLGAP2, BICDL2, CRYGN, TSHR, SLC26A2, DSCAML1, PRKAG2, MYO15A, RANBP3, ATXN7L1, CD68, BSCL2, TET2, TSPOAP1, ALDH1A2, IL13RA2, TCEA3, ELOVL7, ADK, EBF1, SBF2, OXCT1, TBX10, MITF, LAPTM4B, CCDC28A, MECOM, NOX5, DAB1, BEST4, GPR34, NUMB, PHF14, BAG4, PDLIM4, GOLM1, PDE4B, ZNF275, GALNT17, COPS9, LRP5, TAPT1, INTU, TOB2, PHF21B, CEP19, FOXN2, STAM, NDUFAF2, COL26A1, RHEB, POFUT4, GLI1, CNTNAP2, EVI2A, MATN2, LAMA2, RFX8, MINAR1, NHERF4, PITPNC1, CIC, CDH11, INHBE, STARD13, STAC3, P2RY10, ASTN2, NUDCD1, PAXBP1, HPD, KCND2, TUBA8, NUDT8, SYMPK, SMOC2, POP1, RORA, R3HDM2, SHCBP1, HOXA5, PPM1F, PAPSS1, ERI3, NHSL2, COG5, TRIP11, PDGFRL, CFAP47, SPECC1L, AGBL4, ESR1, TEX101, FAM13C, URB1, HDAC8, PGR, ZNF827, DYNC1I2, PLCE1, IGBP1, PRIMPOL, THOC6, CEMIP, IMMP2L, WDR86, EIF4EBP1, HOXA3, ARID1B, ASH2L, TNFSF18, TNFRSF12A, PIP4K2A, PRKCE, VSIG2, TGFB3, EXOC6B, WIF1, NSD1, IL18R1, AKAP14, TUT7, IL1R1, FUT5, TSPAN10, MYO18A, NRXN1, SNTB1, MEGF8, SLC6A11, GSDMA, TMX4, ALK, CCDC7, DEPDC1B, BAZ2B, NBAS, PRELID1, DDX31, KIT, CHST9, LRP1B

Column: 12864_2024_10772_MOESM2_ESM.xlsx-Table_S11-Unnamed_8
Genes (1162): FBN2, EYA4, ADAM10, CFAP263, GPC6, PAPOLB, SBF2, HMG20A, MATN2, PDLIM4, KCNK12, MAP1S, ASNS, SLC35D1, PPM1H, SYN2, RABGAP1L, RASGEF1B, NRG3, GLIS3, MCM5, ANKFN1, TNIK, EBF2, SPINK9, HSCB, RABL6, WIF1, LY86, SDK2, PIAS2, RD3, CAPZB, PEPD, ZNF521, ASB8, COXFA4, PPA2, PPFIBP1, DCAF17, TMEM245, ADRA1B, CCDC159, FNTB, ZFP30, PHLDB3, PTPN13, CLDN19, EXOC6B, NOL4L, ALPK1, NTM, DERA, EMX2, GRHL2, MCRIP1, TNS3, MANSC4, PRKAG2, SGCD, FLVCR1, EMP2, PSD3, BRPF1, CHRM3, SHANK2, EPB41L4A, MRTO4, CFAP54, TPK1, DOK6, NR3C1, ABRACL, REPS1, MRPL13, SNAP91, COL25A1, GRIK1, CCDC137, TEAD1, MAP4K4, ARFGEF3, ARFIP1, SETD2, MCPH1, BPTF, RASA3, WDR4, TBX20, CDH20, BABAM2, PHF21B, SPECC1L, EDNRA, BRF2, SLC4A2, AFF3, CEP112, CCDC7, HCN2, HEBP2, LIN28B, PDE4B, ADAM2, LRATD2, SPTSSB, LOXL2, ZBTB7C, SPOCK1, ATRNL1, KAT6B, ADAR, ELOVL7, FAIM, FMN1, CSMD2, HSD17B12, PRKCI, TPRKB, XRRA1, RB1, PHF11, IL33R, MALRD1, DLG5, VWF, TSHR, RAB3C, CIMAP1C, TBL1XR1, ITIH2, LAPTM4B, GCGR, SLC45A4, PDXDC1, PEX7, SLC30A10, LARS2, TDRD10, C9, SPATA9, INTS4, KSR1, EMC1, MAP3K1, GPT2, FER, INPP5D, IFT122, PRODH2, TAFA2, GRID2, CADM1, GRK2, ABHD17C, SLITRK1, TBATA, RNF169, KIT, FBXL17, KCNMB2, POLN, LSM1, TMEM143, GK2, PPCS, GALNT13, TOX, MINAR1, NBAS, PPA1, SLC16A9, COL13A1, RERG, PLA2G2D, SLC2A13, SH3BGRL2, ATXN7L1, ARAP2, GORASP2, NSD1, SLC44A3, OSBPL5, FAM216A, NUMB, KCNB2, MXD3, ATG7, CLDN6, AGMO, NDST4, GLCCI1, ST3GAL6, SLC30A9, CEP70, IL16, MEGF8, GSN, SWAP70, TENM4, ERC2, TBC1D19, KDM4C, GRIK2, MGAT4A, HOXC4, POP1, BCHE, THSD7B, GP6, PEBP4, PPP2R2B, CCSER1, OBSCN, STON2, KIF5A, MAP3K7, OGG1, ITM2B, PIK3C2B, STC2, MAST3, TMEM207, CFAP251, CNTN5, LRCH1, TMEM33, KCNT2, SLC3A1, MACROD2, TEPSIN, EGFR, UNC13C, KIDINS220, FERMT2, ADK, XPO1, GRAMD4, RBMS3, DOP1B, TSG101, MRPS25, MEI4, TNFRSF12A, STIM1, SSBP3, GABRG3, LIMCH1, MICOS10, UCK1, CHCHD5, MRC1, SCHIP1, LCP1, CAVIN4, PLPP4, ZBTB22, SLC14A2, GATA4, HACD4, PRKD1, FGFR1, SYNJ1, CENPM, TNR, ERICH3, ABHD13, NARF, TBX15, MEIS2, PRKCD, NRCAM, GDF7, MYLK3, HDAC9, LRP1B, SLC7A9, ANGPT2, PCED1B, CNTNAP5, MRTFB, PDE6G, HAO2, CD5, FLYWCH1, ANKRD6, SCFD2, SIRT5, AFG1L, PIGX, SDCCAG8, ACAP2, CDK5RAP2, RECQL, FHAD1, PCDH7, FSTL5, THOC6, KIF20B, HEPACAM2, SNX29, KIAA1549, ASH2L, YLPM1, SH3TC1, ZNF496, EXOC1, DCHS2, ZNF318, STXBP4, MAPKAPK3, PPP1R21, RAD9B, DAB1, ADCY5, ZBTB20, ZFAND5, SLC18B1, DPP4, CHMP6, CPLX2, TSPAN18, CTSH, PHKB, U2AF2, REXO2, NUDCD1, QTMAN, NAA11, KIN, AKT3, GHR, NFIB, EPHA10, CAMTA1, STAM, UBASH3B, PKP4, DRC12, HACE1, PAPSS1, RANBP9, MYH15, EIF4EBP1, TLL1, XRCC4, SLURP1, RUNX2, CHCHD1, TMEM132B, FAT4, SEC13, JDP2, PDGFC, CACNA1A, DYNC1I1, MORF4L1, ME1, INPP4B, PRSS12, NPHP4, VPS29, FBXW7, MTSS2, KLK12, PTK2B, RIOK1, GRIN2A, STK4, IQCJ, LIF, NDUFAF2, RXFP3, P2RY14, PCSK7, SYT11, KCNH7, TOB2, ARHGEF16, GUK1, FHDC1, STXBP6, TRH, COL14A1, ARHGEF38, MMP2, DDIT3, SCAF8, JMY, ADNP, TTLL5, NDUFV1, SLC9A4, ATP10B, NELL1, LRFN5, PDE3B, GALNT1, SLC67A1, SASH1, EFCAB11, RIN2, PRDM5, PEX3, SPIDR, DUSP2, FAM168A, SEMA3A, FYB1, RANBP3, SHISA8, NKAIN3, PDE11A, GFRA1, ITGA9, IBTK, DLGAP2, TUT7, AVEN, KMT2C, ODAD1, GIMAP2, CELF2, ZNF624, ACACA, NSUN6, GABPB1, TCERG1L, UBE3A, RCBTB2, MBOAT1, TLL2, IQGAP2, ELMO1, DSC3, PLCL1, MGARP, FGF5, PPP1R9A, ERI3, KCTD8, TIGD4, MLLT3, XXYLT1, GNPNAT1, OXCT1, NFIA, SDHAF3, APCDD1L, IL20RA, ICE1, AIG1, PRKN, KCND2, ECPAS, NAALADL2, RALYL, OXR1, CRX, CPPED1, EYA3, PLCE1, CCDC88C, ANKRD44, CNST, RHEB, PITPNC1, LYPD6B, IL32, PIP4K2A, TMCC3, UNC93B1, GOT1L1, MRPL42, SORBS1, AGK, PCLO, TAF3, EBF1, SLC35F1, PAXBP1, ZMYND12, KLF15, ANKMY1, AGBL4, KIF6, PARM1, WLS, MED24, KCNMB4, CFAP161, PCBD2, DRD5, KREMEN2, VTI1A, BAG5, DKK2, CLDN9, DEPDC1B, ITGB1, CAST, SLC38A10, HSDL2, SYT12, MYLK, SLC5A1, GPR39, MMAA, CEP131, SKP2, HSPA4L, MRPL55, CEP68, XPR1, RNF220, CHRNA7, ANKRD31, LRRC3B, DEPDC5, ITGB8, HMCN2, ADRA2C, WDSUB1, SLK, SLC12A8, RFWD3, EIF4B, NALF1, RSF1, ASPH, FCAMR, ZC3H7B, CCR9, RORA, CDS1, OLFM4, POMT1, PIP4K2C, IL9, NPFFR1, AGTPBP1, KIF16B, ABCB8, COL12A1, ZNF384, AGPAT5, PRKG1, CRTC1, RFESD, IL7R, SAMD12, GALNT17, LDAH, POLE4, SLC66A1, DAB2, LRRK2, STAR, MRPL21, SLC13A5, PTPRJ, SH3D19, ST18, PKMYT1, TMEM131, KCNIP4, AGBL1, NAB1, RAI14, OLFM1, NOL4, RSU1, GIMAP1, PSMD3, CHST9, CDH11, ABLIM2, SOX5, CRACD, ATCAY, LYPD8, UCP2, SRPK2, ERG, TAPT1, DNAH6, GALK2, CA10, KCNK10, LRFN2, GTF2A1L, RAB1A, PREX1, IFFO2, POLRMT, CPSF6, GBX1, NLGN1, ST6GALNAC5, FRAS1, CMYA5, VNN1, GPR176, ATP2B2, PTPRM, PCYOX1L, TECRL, LRP5, ESR1, GRIK4, PEAK1, RNFT2, TMX4, LAMA2, SLC1A4, MPHOSPH6, CEP43, HTR1A, NPM2, ASTL, ARHGAP27, SNTB1, CDK14, KCNQ5, TBCA, CPAMD8, CENPU, ACSL5, MAPK10, PARD3B, ARHGAP26, RGS21, LRRC28, SLC25A31, WDFY4, NR1D2, TBC1D9B, ARF1, SLC13A2, PDZRN4, PALD1, CDC26, ADCY2, HCLS1, PGPEP1, CTNNA3, PRKCE, CCDC69, GRM7, AGAP3, NRXN3, IARS1, RFX8, LBR, CAPSL, ERO1B, SREBF2, PIK3CB, SLCO1C1, GPC1, TMTC2, PTPRC, PNMA8A, BAZ2B, ASXL3, ZMIZ1, NCKAP5, BARD1, RFT1, CAPN5, PAPLN, DENND5A, TTF1, TRABD2B, COP1, ARHGAP17, AP2A2, UTS2, PTPN5, TMEM161B, DGKI, ARL5B, EFHB, TTC23, MICU3, MED12L, TPD52L1, SH3GL2, TBX10, TAFA1, ACTR3B, PM20D2, SSBP2, SORCS1, SUN3, R3HDM2, PON3, SHCBP1, TMC1, BAIAP2, ATAD1, PNLIP, SSH2, POLR1B, CRYGN, GOLM1, SCOC, CSMD1, KCNJ3, AAMDC, DOCK1, RGL2, FSTL4, MITF, BMPR1B, CGNL1, UBE4A, SCD5, CDC14A, CCDC28A, MACF1, SEMA5A, ZNF827, DSCAML1, LMTK1, LCA5, PTPRK, TXNL1, POLG2, TCEA3, FAM13C, HACD1, CORO2B, GUCY2C, PRDM16, ANKRD33B, NEDD4, ECM1, ADAMTS14, ADAMTS2, ADRB3, APOD, LETM2, ASCC3, WDR86, CFAP52, HSF5, FAF1, ST3GAL2, CHD5, DCLK1, FLT3, OPCML, PRKCH, ZMAT4, ERLIN2, GPC5, TOMM34, TANC2, ZNF407, SORCS3, CCDC6, RBSN, PTPRT, PFKL, ZNF436, GSTP1, IL12RB2, HAVCR1, CREG2, STARD13, SPARC, VGLL3, P4HA1, PRSS54, MOCS2, TCF4, CD226, TPRG1, PTPRD, PDCD2L, GPD2, PAK1, CTNND2, FOXA3, IL6R, GAS2, MVB12B, BOD1L1, MLIP, FAM167A, NRP1, IL18RAP, SIGLEC15, TRIM35, ADGRB3, GPR137B, LHCGR, FANK1, DPP6, XYLB, PAPPA2, ADGRE5, PPP1R13B, DPP10, CSF3, CTNNA2, TEF, TTL, TOMM20, RNLS, PRR14L, WARS2, STXBP5L, BAG4, OVCH2, RBFOX1, BICDL2, SSBP4, BRI3, PHACTR1, METTL8, SESTD1, KATNAL2, ROBO1, SLC25A48, ERBB4, HVCN1, ASTN2, ERC1, PDE10A, PREP, CAMK2D, RREB1, PLCG2, VSIG2, MESD, BAHCC1, EBPL, TWIST1, GARRE1, MAP4, SLC7A14, CEP135, PGR, MYRIP, ITPR2, SVOP, LEPR, XYLT1, C2CD3, PIP5K1B, TMEM117, ENOX1, TM9SF2, KPNA3, CNTNAP2, UNC5B, DPY19L2, HSD3B1, DOCK3, SFT2D1, RNASEK, MAGI2, INSR, ZC3H11A, ADGRL3, FLT4, PHLPP1, USP34, LONP1, SLX9, KCNK9, RAB11FIP1, PFKM, IMMP2L, TEX14, ARSK, GAPDHS, UBE3D, BNC2, DDHD2, BEND4, CLN6, P4HA2, DDX39A, NAA35, SLC23A2, HOMER2, MYO1E, DPH5, ALMS1, AOC1, PLPBP, MDM4, LRRC49, TMCO4, PTPN4, SLC6A3, ADAMTS18, NOX5, PKNOX2, MEGF11, BIN1, GRIP2, ERICH6B, HHAT, HORMAD2, MCC, ALOX12, IL17B, FUT8, UNC5D, NHERF4, MFSD2A, GAS7, CDH12, HMCN1, SPAG9, KCNAB2, TRIB2, EYA1, IGF1R, SLC16A4, PPIF, ELP3, FHIT, CCDC73, RNF214, KIZ, ALK, SCARB2, EPM2A, ELAVL2, SYT9, PCDH15, SYMPK, PTPN11, IL18R1, FGFR4, CBL, DEUP1, TECPR1, MTSS1, NOL11, CAMK1, BCL2L11, TTC8, FA2H, FOXN2, VPS50, NSD3, ATP5F1C, IL34, KCNJ6, SRGAP1, ARHGAP22, PLCB1, MMP1, BOC, MTF1, COL4A3, DMGDH, VCL, RAB6A, NUB1, DOCK10, FABP1, ANO3, TSPOAP1, JUP, HOOK1, TNRC18, RDH13, FUBP3, ZFAND4, ZCCHC24, DDX42, GCKR, ACBD5, APBB2, PIK3AP1, KLF12, AFF1, NPSR1, FOXO3, PTEN, GPR52, PRSS48, SMC6, BTC, MECOM, USH2A, ZNF114, TARS2, ABCA10, CSNK1A1, PHYHIPL, NOTCH2, ABCA6, DRC11, ARHGAP18, DCBLD2, SH3PXD2B, RADIL, ARHGAP15, ZSWIM8, PEX5L, FOXN3, PPM1F, IKZF2, INTU, FBXW8, TBC1D23, UMPS, CPNE9, TENM3, KIAA0408, ROR1, ADGRA2, JAK1, ADAMTS12, OPRM1, PDLIM1, BMP4, SMYD1, PHF14, ADGRG1, BLNK, ADAT2, ADAM12, CDK1, FMNL2, ATG14, ALG10, LIMD1, NEIL2, BLTP3A, ADGRL2, SMYD3, ARHGAP32, RPN1, SDR42E1, MSH2, TAPBP, SLC30A7, MSI2, FARS2, PPARG, SHE, GRIK5, CHURC1, CADPS, TDRD5, OSMR, ST8SIA5, TMEM236, PACRG, PTGER3, EPHA6, RRM1, CACHD1, MAN1A1, TNFSF18, ARHGAP12, MLKL, HECTD4, ICA1, GRIA4, SGMS1, ARB2A, SLC6A11, ANK2, FAP, UMAD1, NDST2, BAIAP2L1, FLRT2, PLPPR2, KLHL1, TRIM71, RBM43, FRMD5, CATSPERD, NKAIN2, SULT4A1, SORCS2, ST8SIA1, SMOC2, SPTY2D1, CLVS1, STX8, ECT2L, ADGRG3, SLC37A2, CMTM6, TMEM244, RIDA, CSPG4, ARSB, HEATR6, ADAMTS19, BIRC6, DLG2, SERPINB7, MGAT1, ASIC2, CPT1A, SLCO1A2, HCFC1R1, MTCL3, USP40, NDUFA11, DNER, OSBPL10, PPARGC1A, DNAH14, AP3B1, SNX2, TM9SF3, DHRS12, SAMD14, FSD2, SLC25A10, NEGR1, CRADD, RNF175, ANKRD34C, TMEFF1, IL1R1, PSMD5, ASAP3, VWC2L, DTNB, DOCK2, SATB2, DAP, EPHA5, ROR2, ADAMTSL1, SARDH, ARHGEF37, TET2, LRBA, IFT54, CBY2, GSDMA, TSNARE1, COG7, TRIP11, CLSTN2, MMP7, RIMS1, PRKG2, PCSK5, GYPC, GRIN2B, HOMER1, PRIMPOL, NR2C2, FARP1, ABCA12

Column: 12864_2024_10772_MOESM2_ESM.xlsx-Table_S17-Unnamed_9
Genes (498): SLC47A2, TFPI, TPD52, LIN7C, SELENOP, CENPQ, GLT1D1, IL33, QKI, KIT, TGFBR1, ADD3, NLK, ZMYM1, NFE2L3, OGN, CHL1, SAMHD1, CLEC7A, FAS, ORC2, SNX14, DRAM2, RPS6KA3, TPM4, PLS1, CBX3, BCLAF3, TMEM14A, NFKBIZ, RNF144B, SCD, ARRDC4, OSBPL8, CALCRL, HACD3, PAPOLG, PAIP2, SNAP91, SNTA1, TIPARP, RAB26, TNFRSF11B, RAB3D, PLEKHA2, ASPH, YY1, SHTN1, RAB27A, ARL15, USP1, GBE1, MSL2, VLDLR, JAK2, NUP58, LIMA1, TLR2, KLHL24, LAMTOR3, LRRC28, HJURP, PLAGL2, PPP4R2, PANK1, DEK, RWDD4, SLC44A1, RPS6KA6, NEK1, SNX2, SNX24, OSGIN1, ATG4C, PEX13, NQO1, PHTF2, ASAP3, KCTD12, TSPAN33, CYP7B1, TYW5, APOA4, GLA, UGT2A3, PRRG1, C2orf69, CCNG1, DSC2, VAMP7, SEMA4D, CASP2, MORC1, SLC40A1, KIAA0753, DENND6A, PLIN2, NUAK1, ERI1, MIMS2, ZBED8, TMOD3, CAMK2D, SEC22A, MIER3, FRRS1, TMEM41B, SFMBT2, RBM7, DNAJC12, FAR1, PPP1R3B, ACSL4, OBI1, SLC35A3, PDCD10, PSAT1, LDLRAD4, SIDT1, ECHDC1, SENP1, ARSK, SLC22A5, SENP7, FOXA1, TRMT13, ORC5, AMIGO2, STARD4, GORAB, B3GNT2, SLC27A6, RAP2C, MERTK, SLC16A9, PAXBP1, TMEM123, N4BP2L1, ARHGAP12, EFR3A, USP37, DDAH1, RAP1B, VASN, ARHGEF19, RASSF2, LRCH1, LDLR, GPR82, CALHM5, SNAP23, SLC39A10, MSMO1, ACVR1, SH3BGRL2, CPM, NAT8, PRIM1, SLC25A24, PLEKHH2, DNAJB9, HNMT, GATM, AP4E1, ZNF697, FCHSD2, SMIM10L1, FMN2, KMO, ZNF449, PROSER2, PDE8B, ANGPTL3, BCAP29, TMEM167A, LBR, WEE1, ADGRG6, ARHGAP29, SDC1, ETNK1, NUDT12, SPTLC1, COMMD8, AMOT, ORMDL1, TPH1, SYNPO2, KIF18A, RTL4, CDHR2, RPRD1A, TMED2, NADK2, GCNT4, MED21, TBK1, MYO5A, OSTM1, SLC16A7, ZFP36L1, LDLRAD3, RNF128, ANXA4, COX19, ACTR6, CBLB, ENPEP, SH3GL2, VPS26A, FADS1, DCN, THAP5, C6orf62, PRLR, PPP1R3C, CGREF1, SLC17A2, APBB2, TM7SF3, UBE2D1, PROS1, PRKAR2B, G3BP2, ADGRL4, SHISA2, ENTPD3, GRIN3A, GOLT1B, RRM2B, NMRK2, SRGN, THBS1, GRAMD2B, PPP3CB, RASSF3, EVI5, MIER1, CDS1, EFCAB7, RASSF4, ARL8B, LGR5, ABHD1, WWTR1, ARL6IP6, HAT1, MED23, GPR75, FERMT2, TCAF1, CEP295, CEP170, CPT1B, IPMK, TXNRD1, ABI3BP, TFAM, CISD2, POGLUT3, CEP57L1, NEDD1, GNE, BAAT, ACSL3, MAFB, DENND10, ITGAV, PRKACB, NT5E, NMRK1, COLEC12, STXBP4, MAF, COL5A1, ECM2, SDS, TMEM50A, SERTAD2, SLC35F5, SLC39A8, RTN4, MITD1, EPB41L5, PDIK1L, CAVIN2, PTPN12, LGR4, YAF2, CARNS1, CNIH1, RSPO3, CHMP2B, YWHAZ, TSLIG1, SMIM15, CALM3, GDPD1, ZNF385B, ZMYND12, FASN, ZDHHC20, UST, ARL6IP1, MCC, ZNF157, GLUD1, SLITRK5, SLC12A1, MORC4, NR1H4, PGAP1, SRSF1, DPP8, IRAG1, TMEM50B, RHOBTB1, HYCC1, FAM76B, SLC17A4, CCNT1, PON2, ACAA2, PERP, TUSC3, STARD6, TUBD1, SMPDL3A, AFF4, DCUN1D4, KLF10, LUM, SOX5, PANX2, DHCR7, RAPGEF5, ABCC12, APOOL, RNF13, TBC1D4, SLC25A40, IL6ST, PLXNC1, SLC16A10, SAAL1, POPDC3, LRRIQ3, SULT1B1, DR1, TFPI2, HPS5, NYNRIN, G2E3, SELENON, KL, ANKRD50, FHL1, CDH3, LYRM2, STAU2, MUC13, LIMCH1, TMX3, ZNF608, MET, ADAMTS9, ADK, EXTL1, BACH2, MAP4K3, CALM1, BKGD, NNT, PSPH, TMEM117, MAN2A1, SELENOI, TDP2, IQCB1, TXNDC9, NR3C1, MYCT1, BLTP3B, TTC39B, RAB23, TRPM3, NIPSNAP2, NKAPD1, CPA3, TNFAIP3, EPHA3, SYNPO, ABCB11, EDNRB, CGRRF1, SMURF2, PI15, DOCK7, GSAP, LHFPL6, GDA, TMTC3, MBL2, FSTL1, ATP8B1, SH3BGRL, SLC30A2, DCUN1D1, ZNF852, CEPT1, GASK1B, CYBRD1, SLC25A16, LRRC17, NECTIN3, DNAJC24, DEPDC7, PPP1CB, ARRDC3, SNX6, CNN1, ONECUT1, AIDA, ASPN, ZNF654, MOB1A, ARHGAP18, GALNT7, ANGPTL7, PNPLA8, IGF2BP3, MCOLN2, ODF2L, CUL4B, IGF2BP2, TCEAL8, TBCEL, PHF19, HSD17B7, CYP51A1, PWWP3B, RAB8B, TMPO, SLC4A4, MOSPD2, PYCR1, ADAMTS3, TSPAN12, CNTLN, NEXN, CREG1, ATP2B1, SLC17A8, TNFRSF9, TCAIM, OCIAD2, NAIP, CYP4X1, LSS, MYO5C, PMVK, ERGIC2, PLA2R1, ENPP4, TBL1XR1, FMO4, ALDH1L2, SUZ12, SGPP1, DPY19L3, DCAF16, ASAP2, SLC10A7, LRATD1, PHLDB2, ATAD2, VIL1, TMEM255A, CFAP418, FGFR1OP2, SCYL2, SCML1, MBNL2, ZNF567, WNT2B, SERPINI1, WIPF1, BNIP2, DLGAP5, WDR44, CPNE8, SP3, LPAR6, ACOT8, PRSS35, PTEN, SNX18, ZNF677

Column: 12864_2024_10772_MOESM2_ESM.xlsx-Table_S20-Unnamed_9
Genes (138): SOD2, SLC51A, RABEPK, BCO2, NAT8, KLHL31, IL1R2, VCAN, DBF4, PER3, GPNMB, TCN1, ANGPTL7, ALDH6A1, KCNJ2, HMGCS2, MANF, PHYHD1, ADAMDEC1, MYCL, RARRES1, ADHFE1, KCNT2, AGMO, SLC44A4, SLC15A1, ADGRB1, TAGLN3, S100A12, FZD4, DPP4, MST1R, NIPSNAP1, CLBA1, DAPK3, BCL3, MAFF, BMX, AOX1, A2M, CMKLR2, LTF, FMO1, ATP6V1C2, CCL2, S100A9, ARG2, IL18BP, IL15RA, VNN1, SPP1, EFHB, AR, SLCO2B1, SLC17A9, DPYS, PGLYRP1, PHLDA1, CHKA, TIMP1, SLC12A1, SLCO4A1, NMRK2, BTG2, SEBOX, ADGRV1, AGR2, ACOT7, DDX39A, GDF15, PGLYRP2, CRELD2, AREL1, TRAF3, SGK1, CIAPIN1, CRTAC1, MMP7, PI16, ATP2B2, TNFRSF12A, FRZB, FREM3, FST, COL4A5, SLC43A3, VIL1, STS, PDZK1IP1, FKBP6, ADAMTS4, JUNB, SLC10A1, TNC, S100A8, FAM107A, ALDH4A1, ATP10A, INSIG1, PPP2R2C, KCNN2, AQP3, FGF12, FGF21, CREB3L1, GRIK2, SEC61G, CNTNAP5, AOC1, GMPPB, HHIPL1, GALE, USP2, TNFRSF11B, SRM, SDS, ANO1, FOS, SERPINE1, COX7A1, EBPL, PSPH, SLC22A2, PTX3, CAT, HAO2, PCK1, COL4A6, FOSL1, GLDC, RPS3A, SELENOW, TCAF2, G0S2, SULT1E1, APOA5, SCARA3, SPSB1

Column: 12864_2024_10772_MOESM2_ESM.xlsx-Table_S23-Unnamed_8
Genes (22): IL15RA, SRM, DIO1, TMEM255A, CDH13, DNAH17, PGLYRP1, IL1R2, TNFRSF6B, SDS, FREM3, ZNF852, CRTAC1, GRINA, PRLR, FOLR3, SENP3, LTF, ISG15, BCL3, ZNF821, FGF21
